Paper: PMC7439201
Source: Rummagene, which extracts columns of genes from supplementary tables. Genes are given as human symbols even where the study used another organism, and not in the table's order.

Column: ECAM2020-2758640.nxml--Target
Caption: and compound with highest value were introduced into AutoDockTools 1.5.6 for molecular docking (Tables **2**)  The information of key targetsHSD11B1DPP4MMP9CDK1MMP2PTGS2CA14
Genes (7): MMP9 DPP4 HSD11B1 PTGS2 CDK1 MMP2 CA14
